Paper: PMC4838989
Gene lists read by software from the paper's tables and supplementary files (Rummagene). Names were converted to human gene symbols, whatever the organism studied; row order is not kept.

Column: srep24647-s2.xls-Supplementary_Table_2-Unnamed_1
Caption: Supplementary Table S1
Genes (857): FXYD4 TNFRSF13B LY86 LTB THY1 CSF1 AIF1 TIMP3 CLEC4M NUSAP1 ELK3 ARG2 CYRIB EGLN3 ETV5 CXCL16 ACKR1 FCER2 SMC2 MAN1A1 KCNJ15 ST3GAL4 NFKBIA NUF2 CXCL2 BMP6 TRAF6 PROCR SEC11C CREB3 CLEC14A TNFRSF13C IFNG LIME1 ALAS1 STAT1 PRKCI MAP4K1 ACVR2B GLIPR2 INCENP MCM2 MCUB NOTCH1 PER3 NR1D2 PTPN1 FOXF2 TUBB6 IL36RN SLFN12L COL1A1 IL1R1 PBK PTGES HDC GADD45G TNFAIP2 CD38 HMGB2 CAVIN2 SLC7A10 DLL4 MAFB BEX1 PON1 EHD4 CCR1 ITGBL1 FCMR ZBP1 IRAG2 BAMBI HLA-DRB5 RBPJ LAG3 ECSIT CREBRF CCR2 CXCL13 NEK2 ALDH3A1 BCL3 MSR1 ADCY4 ADCY7 IL4 IL4R SOX9 ITGB1 PRKCD TACC2 RORA SEMA4A LAT2 OTUB1 UNG C1QB MCM7 SCARA5 CCL3L3 IL33R AGFG1 ADGRE1 CCL11 CRELD2 KLF2 NR3C1 LIMS2 AMPD2 PRKG2 IL18R1 LPIN2 PGRMC1 CLEC7A CCDC80 CD53 CHI3L1 JCHAIN CTSS SOX2 PCNA DDX39A DIPK2A STEAP2 ADGRA3 CYBA AR RRBP1 TF BLNK SH2B2 HMOX1 NPY ESPL1 ACP5 IL33 SOD2 ALOX15 CAVIN1 COL6A2 TBX3 HLA-DOA UTRN IL1A ITGAM GUCY1A1 CSF2RA CADM1 GPNMB SOCS1 FGFR4 CLEC4E KLF4 HAMP SPN HLA-DMA RETNLB MKI67 IGF1 ACVRL1 HLA-DMB CKS2 TK1 APEX1 BIRC3 LYST PLAGL1 STEAP4 EPB41L4B MYL4 ADCY6 H2AC25 CD8A INPPL1 NUP37 ADRA2A ARNT2 SERPINA3 CCL17 NCF4 BIRC5 CDK1 F7 LTBP4 SLC38A4 CCN2 CASP4 EGR2 VAV1 SOCS2 GUSB P2RX1 MANF JPT1 CAV1 CXCR4 MCM5 CKLF PDE4D TSPAN7 TLR4 USP18 LCP1 ZAP70 ITLN1 CCN1 EMILIN1 BHLHE40 SLC37A2 MCM4 TRIM5 TSC22D3 CD72 CHAF1B C1S RELB IGFBP3 TIFA LGALS1 CD28 BNIP3L MTHFD2 CDT1 HDAC5 RRM2 TMCC3 UPK3B GALNT7 IRF7 IL7R HEY1 RCAN2 ITGA4 RBPMS CXCL12 MMP19 CSF2RB LIPA SLC2A1 KDR TBXAS1 S100A8 TNIP1 IL10 VCAM1 CTSA DCLK1 TRIL SPRY1 FAM47E-STBD1 ZFP91 CXCL10 FCGR1A ABCB1 CH25H OLFM1 THBD ARHGDIB IGFBP6 GPX2 PLAA CLEC10A BATF3 IL18 GHR SH3BGRL3 KRT19 PLXDC2 KLF15 CTSZ ARG1 GSTM1 IRS1 THBS1 TMEM51 SGO2 TLR1 HVCN1 CCR9 C11orf96 NR2F2 KCNJ8 CD4 F13A1 CCL20 SLC5A1 SHE CAT PARK7 STAB1 RHOU ALDH18A1 MYO5A SLC7A2 MUC5AC PLA2G7 TNFRSF19 BPIFA1 IRF4 ALAS2 PDE8B HCK TOP2A C1QA MYOZ2 LAIR1 CYBRD1 BASP1 TAPBP REG3G LAT BNIP3 DDIT3 CLN6 STAT5A CD24 LTF GRB14 CTSB PDCD1LG2 SMAD6 VCAN LITAF MS4A7 GBP2 ACVR1 CD84 ANKRD44 HTT EPAS1 SELP C3 PPP1R14A KIAA1217 FCGBP TTC39C HSPA1B PTPN22 CSF2 LIG1 HPX CSF3R KITLG CXCL3 AKTIP NDRG1 RAC2 RBP4 FAM174B CYTH3 FZD2 HLA-DOB CCL1 SYK NRROS SIGLEC8 G0S2 IL18BP CCDC85A VMP1 CFH METRNL MRC1 ITGA7 LCP2 EYA3 LEPR CCNE1 STING1 RIPK2 MMP12 TPPP3 CHIA ITGB7 MAD2L1 SYNE2 FGFR3 GATM CD2 DOK2 FOLR2 HOXB5 SELENBP1 SQSTM1 FGA GBP4 ITGA8 NT5DC2 LGALS3BP SLIT2 SDF2L1 S100A4 CKAP4 DSN1 HCAR2 ITGB2 EPS8 ATP2B2 BMP2K SAMHD1 SWAP70 TNFSF10 UNC93B1 H2AZ1 CCL4 HEXB TTLL1 GAA SGO1 PPARA C1QC TIMP1 TLR7 GPX1 EMP2 ITGAX THRSP ALPL CTLA4 CCL5 POU2AF1 ANGPT1 FGF1 ERRFI1 KIF22 NFKBIZ TSC2 PAPSS2 NDST1 SELPLG XCR1 LPXN TNFRSF1B TGFBI BATF PTPN6 ADAM17 ARL8B CCL22 PRICKLE1 ST8SIA2 LBP CARD10 SDC4 ERBB2 MSH2 RGCC PTGER4 BCL10 SEMA3C TLR2 EVI2A LCN2 ERAP1 CCR7 NRP1 GRIA1 FN1 IFI30 BTRC C5 SAA1 CLDN24 CD44 FRMD6 RELA ABI3BP RNF19B PCLAF PER2 CD48 SMC4 COL8A1 GCLC SNX5 PLAT EMP3 ENPP1 PSMB9 VNN1 NCF2 SCEL TMEM100 CD37 PTPRC ABCA3 NFKB2 CR2 JAK2 ADCY8 CYP2F1 NR1D1 TLR6 WNT5A CEP55 FGF7 SLC41A2 SLC26A4 ZFYVE21 TFPI2 LAMA3 IDO1 PTTG1 CSTB CD247 TEF CPXM1 CXCL6 CFD IGF1R CD40 SCNN1B HSPA1A EGFL7 CASP3 PRSS8 EDEM1 ACE AHCYL2 MS4A8 ALOX12 NRP2 SLC39A14 FCER1G MYH7 ICAM1 TFF1 H2AX S100A9 MUC4 TEK KCNK2 APOE PTCH1 CLEC5A CTNND1 P2RY6 IL1RN SPI1 TNXB SLA CDH5 CDC20 UCHL1 SPON2 APLNR CLEC4D LAP3 CYP4F2 GPM6A VEGFA B4GALNT1 HLA-DQA1 IL13 PSMB8 EPHX2 COX7A1 NPR2 RGS4 ADRB1 CD300A MCM6 RNF186 CHST2 HEYL MYD88 FYB1 MAP2K3 FABP1 C5AR1 MYOCD CD3D SOX7 SOX18 RAD51 SFRP1 PER1 FABP4 COL5A2 MYC CYSLTR1 CD83 C4B ALOX5AP IFNGR2 NTRK2 CLIC1 KANK3 FEN1 FGFBP1 RECK ENTPD1 EPHX1 SORD TNS2 TFF2 TP63 MYO1B ACSL4 OLR1 PLAC8 FCGR2B TBX2 CHAD IL6 FAS CYBB P2RY14 MTPN LGALS3 TIRAP PKD2 RGS1 IRF5 NET1 PF4 FABP3 CLCA1 HLX NDC80 CDH2 PLCG2 BCL6 IL2RA ARPC1B CAPG ID3 SERPIND1 TNFAIP8 LGMN PRKCB PIGR SOCS3 POLR3K TFEC MMP8 CMTM8 PGLYRP1 NUPR1 NPR3 RAPGEF3 EVL MYCT1 PDK4 EFHD2 RNF128 LRG1 ITPKB SRGN TYROBP ADAM8 CXCL9 TNC MARCKSL1 THSD1 ADCY9 GLIPR1 CD274 CFI CX3CL1 GDA AMOT ME1 TNFRSF9 IL2RG LMNB1 FGR COMMD3-BMI1 AQP5 PROZ NFKBIE RAMP2 PSME2 SLC2A3 ITGB1BP2 FIG4 SOX17 IRF8 ESM1 ACOD1 NME1 COTL1 XPC CLDN18 AZGP1 ANXA5 PLN PLEK NR2F1 CORO1A OSMR ENG PNP FERMT3 CENPF GUCY1B1 ADORA2B B2M JUNB GLRX NEK6 CD163 F3 ELF3 HMGB3 FMO3 F5 FABP5 ADAMTS2 AGR2 BCAP29 CISH SLC15A3 MEF2A FSCN1 NUAK2 DOCK2 EFNB2 CYP4B1 EIF1AX RASAL2 C1R CD300LF MYO1F SLC16A1 TMT1A RTKN2 PARD3 DLC1 LCK HLA-DQB2 CORO2B SPDL1 INPP5D IRGM GPSM1 CALCA MEFV CDCA5 CYP1A1 MARCO TNFSF13B CDC45 QSOX1 NCF1 DUSP1 VRK1 SASH3 PCOLCE2 CAV2 HCLS1 CD22 IL16 CLDN10 PLBD1 IL1B HSPB1 PSAP DCK SEMA3A SNX10 SCUBE2 ADH1C CTSE FGL2 F10 DBP RAB3IL1 TWSG1 COL1A2 SYNGR2 ADAM19 C3AR1 PTPN2 ACAA1 SEMA4D BMX CD68 CMTM6 CD74 SLC6A20 STAT5B FOXP1 MIF VWF ITGAL MEIS1 CDKN1A IGSF6 SAMSN1 TMEM106A SLC11A1 SPP1 MYO1G FMO1 COL4A3 APLP2 MCM3 CCL2 VLDLR DAB2 GPRASP1 COL3A1 PLCE1 PIM1 EPSTI1 SPC25 SNRK CTTNBP2NL SLPI TAP2 HPGD BPIFB1 GSTO1 CD14 AK2 PSME1 CDC42EP3 BID GBP6 FPR2 CXCL11 TMCC2 CCL24 VDR GSTA3 CYP7B1 TNFSF9 RSAD2 CLIC3 PYCARD SPHK1 PTGS1 CREB3L1 CENPE LAPTM5 CFP ATP1A2 DAG1 CTSK LIMCH1 PDIA5 CIITA HFE RHOH NECTIN3 FETUB TGFB2 CLIP4 CD79B CIT CYP2B6 CMTM7 NCKAP1L UBE2C CP
